Source: Rummagene, which extracts columns of genes from supplementary tables. Genes are given as human symbols even where the study used another organism, and not in the table's order.

Genes (6): C2 C3 C4A C5 C6 C7
Column: fendo-16-1623881.nxml-Table_1-Tube_Standard_ID

Paper: PMC12394048
